Paper: PMC6065369
Gene lists read by software from the paper's tables and supplementary files (Rummagene). Names were converted to human gene symbols, whatever the organism studied; row order is not kept.

Column: 41467_2018_5367_MOESM7_ESM.xlsx-Table_4-Gene_expression_analysis_of_curated_actin_regulators_using_Breast_Cancer_TCGA_RNA-seq_data_set
Caption: Supplementary Data 4
Genes (280): ABI1, ABI3, ABLIM1, ABLIM2, ABLIM3, ACTA1, ACTA2, ACTB, ACTC1, ACTG1, ACTG2, ACTL6A, ACTL6B, ACTL7A, ACTL7B, ACTL8, ACTL9, ACTN1, ACTN2, ACTN3, ACTN4, ACTR10, ACTR1A, ACTR1B, ACTR2, ACTR3, ACTR3B, ACTR5, ACTR6, ACTR8, ACTRT2, ACTRT3, AFAP1, AFAP1L1, AMOT, ANLN, ARPC1A, ARPC1B, ARPC2, ARPC3, ARPC4, ARPC5, ARPC5L, AVIL, BCAR1, CALD1, CAPG, CAPZA1, CAPZA2, CAPZA3, CAPZB, CARMIL1, CARMIL2, CD2AP, CFL1, CFL2, CNN1, CNN2, CNN3, COBL, COBLL1, CORO1A, CORO1B, CORO1C, CORO2A, CORO2B, CORO6, CORO7, COTL1, CTTN, CTTNBP2NL, CYFIP1, CYFIP2, DAAM1, DAAM2, DBN1, DBNL, DIAPH1, DIAPH2, DIAPH3, DSTN, EHD2, ENAH, ESPN, EVL, EZR, FBLIM1, FHOD1, FHOD3, FILIP1, FLNA, FLNB, FLNC, FMN1, FMN2, FMNL1, FMNL2, FMNL3, FNBP1, FNBP1L, FSCN1, FSCN2, FSCN3, GSN, INF2, KLHL1, KLHL17, KLHL2, KLHL20, KLHL21, KLHL22, KLHL3, KLHL4, KLHL5, KPTN, LCP1, LDB3, LIMA1, LIMK1, LIMK2, LMOD1, LMOD2, LMOD3, LRRC45, LRRC49, LRRCC1, LRRFIP1, LSP1, MARCKS, MSN, MYH1, MYH10, MYH11, MYH13, MYH14, MYH15, MYH2, MYH3, MYH4, MYH6, MYH7, MYH7B, MYH8, MYH9, MYL1, MYL11, MYL12A, MYL12B, MYL2, MYL3, MYL4, MYL5, MYL6, MYL6B, MYL7, MYL9, MYLIP, MYLK, MYLK2, MYLK3, MYLK4, MYO10, MYO15A, MYO15B, MYO16, MYO18A, MYO18B, MYO19, MYO1A, MYO1B, MYO1C, MYO1D, MYO1E, MYO1F, MYO1G, MYO1H, MYO3A, MYO3B, MYO5A, MYO5B, MYO5C, MYO6, MYO7A, MYO7B, MYO9A, MYO9B, MYOM1, MYOM2, MYOT, MYOZ1, MYOZ2, NEB, NEBL, NEXN, PALLD, PARVA, PARVB, PARVG, PDLIM1, PDLIM2, PDLIM3, PDLIM5, PDLIM7, PFN1, PFN2, PFN3, PFN4, PHACTR1, PHACTR2, PHACTR3, PHACTR4, PLEC, PLS1, PLS3, PXN, RCSD1, RDX, ROCK1, ROCK2, SCIN, SMTN, SPIRE1, SPIRE2, SSH1, SSH2, SSH3, SVIL, SYNPO, SYNPO2, SYNPO2L, TAGLN, TAGLN2, TCAP, TLN1, TLN2, TMOD1, TMOD2, TMOD3, TMOD4, TMSB10, TMSB15A, TMSB15B, TMSB4Y, TNNC1, TNNC2, TNNI1, TNNI2, TNNI3, TNNT1, TNNT2, TNNT3, TNS1, TNS2, TNS3, TNS4, TPM1, TPM2, TPM3, TPM4, TTN, TWF1, TWF2, VASP, VCL, VIL1, VILL, WAS, WASF1, WASF2, WASF3, WASL, WDR1, WHAMM, WHRN, WIPF1, WIPF2, WIPF3, XIRP1, XIRP2, ZYX

Column: 41467_2018_5367_MOESM9_ESM.xlsx-Table_6-Correlation_analysis_between_expression_of_ESR1_and_actin_regulators; 41467_2018_5367_MOESM8_ESM.xlsx-Table_5-GENES
Caption: after E2 stimulation as compared to negative control targets (Fig. 4d and Supplementary Data **7**)  Supplementary Data 6
Genes (281): ABI1, ABI3, ABLIM1, ABLIM2, ABLIM3, ACTA1, ACTA2, ACTB, ACTC1, ACTG1, ACTG2, ACTL6A, ACTL6B, ACTL7A, ACTL7B, ACTL8, ACTL9, ACTN1, ACTN2, ACTN3, ACTN4, ACTR10, ACTR1A, ACTR1B, ACTR2, ACTR3, ACTR3B, ACTR5, ACTR6, ACTR8, ACTRT2, ACTRT3, AFAP1, AFAP1L1, AMOT, ANLN, ARPC1A, ARPC1B, ARPC2, ARPC3, ARPC4, ARPC5, ARPC5L, AVIL, BCAR1, CALD1, CAPG, CAPZA1, CAPZA2, CAPZA3, CAPZB, CARMIL1, CARMIL2, CD2AP, CFL1, CFL2, CNN1, CNN2, CNN3, COBL, COBLL1, CORO1A, CORO1B, CORO1C, CORO2A, CORO2B, CORO6, CORO7, COTL1, CTTN, CTTNBP2NL, CYFIP1, CYFIP2, DAAM1, DAAM2, DBN1, DBNL, DIAPH1, DIAPH2, DIAPH3, DSTN, EHD2, ENAH, ESPN, ESR1, EVL, EZR, FBLIM1, FHOD1, FHOD3, FILIP1, FLNA, FLNB, FLNC, FMN1, FMN2, FMNL1, FMNL2, FMNL3, FNBP1, FNBP1L, FSCN1, FSCN2, FSCN3, GSN, INF2, KLHL1, KLHL17, KLHL2, KLHL20, KLHL21, KLHL22, KLHL3, KLHL4, KLHL5, KPTN, LCP1, LDB3, LIMA1, LIMK1, LIMK2, LMOD1, LMOD2, LMOD3, LRRC45, LRRC49, LRRCC1, LRRFIP1, LSP1, MARCKS, MSN, MYH1, MYH10, MYH11, MYH13, MYH14, MYH15, MYH2, MYH3, MYH4, MYH6, MYH7, MYH7B, MYH8, MYH9, MYL1, MYL11, MYL12A, MYL12B, MYL2, MYL3, MYL4, MYL5, MYL6, MYL6B, MYL7, MYL9, MYLIP, MYLK, MYLK2, MYLK3, MYLK4, MYO10, MYO15A, MYO15B, MYO16, MYO18A, MYO18B, MYO19, MYO1A, MYO1B, MYO1C, MYO1D, MYO1E, MYO1F, MYO1G, MYO1H, MYO3A, MYO3B, MYO5A, MYO5B, MYO5C, MYO6, MYO7A, MYO7B, MYO9A, MYO9B, MYOM1, MYOM2, MYOT, MYOZ1, MYOZ2, NEB, NEBL, NEXN, PALLD, PARVA, PARVB, PARVG, PDLIM1, PDLIM2, PDLIM3, PDLIM5, PDLIM7, PFN1, PFN2, PFN3, PFN4, PHACTR1, PHACTR2, PHACTR3, PHACTR4, PLEC, PLS1, PLS3, PXN, RCSD1, RDX, ROCK1, ROCK2, SCIN, SMTN, SPIRE1, SPIRE2, SSH1, SSH2, SSH3, SVIL, SYNPO, SYNPO2, SYNPO2L, TAGLN, TAGLN2, TCAP, TLN1, TLN2, TMOD1, TMOD2, TMOD3, TMOD4, TMSB10, TMSB15A, TMSB15B, TMSB4Y, TNNC1, TNNC2, TNNI1, TNNI2, TNNI3, TNNT1, TNNT2, TNNT3, TNS1, TNS2, TNS3, TNS4, TPM1, TPM2, TPM3, TPM4, TTN, TWF1, TWF2, VASP, VCL, VIL1, VILL, WAS, WASF1, WASF2, WASF3, WASL, WDR1, WHAMM, WHRN, WIPF1, WIPF2, WIPF3, XIRP1, XIRP2, ZYX

Column: 41467_2018_5367_MOESM4_ESM.xlsx-Table_1-Curated_list_of_actin_regulators
Caption: of actin regulators whose differential expression in cancer leads to distinct architectures that impact invasion**2**  Supplementary Data 1
Genes (282): ABI1, ABI3, ABLIM1, ABLIM2, ABLIM3, ACTA1, ACTA2, ACTB, ACTC1, ACTG1, ACTG2, ACTL6A, ACTL6B, ACTL7A, ACTL7B, ACTL8, ACTL9, ACTN1, ACTN2, ACTN3, ACTN4, ACTR10, ACTR1A, ACTR1B, ACTR2, ACTR3, ACTR3B, ACTR5, ACTR6, ACTR8, ACTRT2, ACTRT3, AFAP1, AFAP1L1, AMOT, ANLN, ARPC1A, ARPC1B, ARPC2, ARPC3, ARPC4, ARPC5, ARPC5L, AVIL, BCAR1, CALD1, CAPG, CAPZA1, CAPZA2, CAPZA3, CAPZB, CARMIL1, CARMIL2, CD2AP, CFL1, CFL2, CNN1, CNN2, CNN3, COBL, COBLL1, CORO1A, CORO1B, CORO1C, CORO2A, CORO2B, CORO6, CORO7, COTL1, CTTN, CTTNBP2NL, CYFIP1, CYFIP2, DAAM1, DAAM2, DBN1, DBNL, DIAPH1, DIAPH2, DIAPH3, DSTN, EHD2, ENAH, ESPN, EVL, EZR, FBLIM1, FHOD1, FHOD3, FILIP1, FLNA, FLNB, FLNC, FMN1, FMN2, FMNL1, FMNL2, FMNL3, FNBP1, FNBP1L, FSCN1, FSCN2, FSCN3, GSN, INF2, KLHL1, KLHL17, KLHL2, KLHL20, KLHL21, KLHL22, KLHL3, KLHL4, KLHL5, KPTN, LCP1, LDB3, LIMA1, LIMK1, LIMK2, LMOD1, LMOD2, LMOD3, LRRC45, LRRC49, LRRCC1, LRRFIP1, LSP1, MARCKS, MSN, MYH1, MYH10, MYH11, MYH13, MYH14, MYH15, MYH2, MYH3, MYH4, MYH6, MYH7, MYH7B, MYH8, MYH9, MYL1, MYL11, MYL12A, MYL12B, MYL2, MYL3, MYL4, MYL5, MYL6, MYL6B, MYL7, MYL9, MYLIP, MYLK, MYLK2, MYLK3, MYLK4, MYO10, MYO15A, MYO15B, MYO16, MYO18A, MYO18B, MYO19, MYO1A, MYO1B, MYO1C, MYO1D, MYO1E, MYO1F, MYO1G, MYO1H, MYO3A, MYO3B, MYO5A, MYO5B, MYO5C, MYO6, MYO7A, MYO7B, MYO9A, MYO9B, MYOM1, MYOM2, MYOT, MYOZ1, MYOZ2, NEB, NEBL, NEXN, PALLD, PARVA, PARVB, PARVG, PDLIM1, PDLIM2, PDLIM3, PDLIM5, PDLIM7, PFN1, PFN2, PFN3, PFN4, PHACTR1, PHACTR2, PHACTR3, PHACTR4, PLEC, PLS1, PLS3, PXN, RCSD1, RDX, ROCK1, ROCK2, SCIN, SMTN, SPIRE1, SPIRE2, SSH1, SSH2, SSH3, SVIL, SYNPO, SYNPO2, SYNPO2L, TAGLN, TAGLN2, TCAP, TLN1, TLN2, TMOD1, TMOD2, TMOD3, TMOD4, TMSB10, TMSB15A, TMSB15B, TMSB4X, TMSB4Y, TNNC1, TNNC2, TNNI1, TNNI2, TNNI3, TNNT1, TNNT2, TNNT3, TNS1, TNS2, TNS3, TNS4, TPM1, TPM2, TPM3, TPM4, TTN, TWF1, TWF2, VASP, VCL, VIL1, VILL, WAS, WASF1, WASF2, WASF3, WASHC1, WASL, WDR1, WHAMM, WHRN, WIPF1, WIPF2, WIPF3, XIRP1, XIRP2, ZYX

Column: 41467_2018_5367_MOESM6_ESM.xlsx-Table_3-Gene_expression_analysis_of_curated_list_of_actin_regulators_using_microarray_data_sets; 41467_2018_5367_MOESM6_ESM.xlsx-Table_3-Unnamed_12; 41467_2018_5367_MOESM6_ESM.xlsx-Table_3-Unnamed_20; 41467_2018_5367_MOESM6_ESM.xlsx-Table_3-Unnamed_24; 41467_2018_5367_MOESM6_ESM.xlsx-Table_3-Unnamed_28; and 2 more
Caption: member, EVL, was most differentially expressed in ER+ tumors, compared to ER− tumors (Fig. **4**)  Supplementary Data 3
Genes (277): ABI1, ABI3, ABLIM1, ABLIM2, ABLIM3, ACTA1, ACTA2, ACTB, ACTC1, ACTG1, ACTG2, ACTL6A, ACTL6B, ACTL7A, ACTL7B, ACTL8, ACTL9, ACTN1, ACTN2, ACTN3, ACTN4, ACTR10, ACTR1A, ACTR1B, ACTR2, ACTR3, ACTR3B, ACTR5, ACTR6, ACTR8, ACTRT2, ACTRT3, AFAP1L1, AMOT, ANLN, ARPC1A, ARPC1B, ARPC2, ARPC3, ARPC4, ARPC5, ARPC5L, AVIL, BCAR1, CALD1, CAPG, CAPZA1, CAPZA2, CAPZA3, CAPZB, CARMIL1, CARMIL2, CD2AP, CFL1, CFL2, CNN1, CNN2, CNN3, COBL, COBLL1, CORO1A, CORO1B, CORO1C, CORO2A, CORO2B, CORO6, CORO7, COTL1, CTTN, CTTNBP2NL, CYFIP1, CYFIP2, DAAM1, DAAM2, DBN1, DBNL, DIAPH1, DIAPH2, DIAPH3, DSTN, EHD2, ENAH, ESPN, EVL, EZR, FBLIM1, FHOD1, FHOD3, FILIP1, FLNA, FLNB, FLNC, FMN1, FMN2, FMNL1, FMNL2, FMNL3, FNBP1, FNBP1L, FSCN1, FSCN2, FSCN3, GSN, INF2, KLHL1, KLHL17, KLHL2, KLHL20, KLHL21, KLHL22, KLHL3, KLHL4, KLHL5, KPTN, LCP1, LDB3, LIMA1, LIMK1, LIMK2, LMOD1, LMOD2, LMOD3, LRRC45, LRRC49, LRRCC1, LRRFIP1, LSP1, MARCKS, MSN, MYH1, MYH10, MYH11, MYH13, MYH14, MYH15, MYH2, MYH3, MYH4, MYH6, MYH7, MYH7B, MYH8, MYH9, MYL1, MYL11, MYL12A, MYL12B, MYL2, MYL3, MYL4, MYL5, MYL6, MYL6B, MYL7, MYL9, MYLIP, MYLK, MYLK2, MYLK3, MYLK4, MYO10, MYO15A, MYO15B, MYO16, MYO18B, MYO19, MYO1A, MYO1B, MYO1C, MYO1D, MYO1E, MYO1F, MYO1G, MYO3A, MYO3B, MYO5A, MYO5B, MYO5C, MYO6, MYO7A, MYO7B, MYO9A, MYO9B, MYOM1, MYOM2, MYOT, MYOZ1, MYOZ2, NEB, NEBL, NEXN, PALLD, PARVA, PARVB, PARVG, PDLIM1, PDLIM2, PDLIM3, PDLIM5, PDLIM7, PFN1, PFN2, PFN4, PHACTR1, PHACTR2, PHACTR3, PHACTR4, PLEC, PLS1, PLS3, PXN, RCSD1, RDX, ROCK1, ROCK2, SCIN, SMTN, SPIRE1, SPIRE2, SSH1, SSH2, SSH3, SVIL, SYNPO, SYNPO2, SYNPO2L, TAGLN, TAGLN2, TCAP, TLN1, TLN2, TMOD1, TMOD2, TMOD3, TMOD4, TMSB10, TMSB15A, TMSB15B, TMSB4Y, TNNC1, TNNC2, TNNI1, TNNI2, TNNI3, TNNT1, TNNT2, TNNT3, TNS1, TNS2, TNS3, TNS4, TPM1, TPM2, TPM3, TPM4, TTN, TWF1, TWF2, VASP, VCL, VIL1, VILL, WAS, WASF1, WASF2, WASF3, WASHC1, WASL, WDR1, WHAMM, WHRN, WIPF1, WIPF2, WIPF3, XIRP1, XIRP2, ZYX

Column: 41467_2018_5367_MOESM6_ESM.xlsx-Table_3-Unnamed_4
Caption: member, EVL, was most differentially expressed in ER+ tumors, compared to ER− tumors (Fig. **4**)  Supplementary Data 3
Genes (280): ABI1, ABI3, ABLIM1, ABLIM2, ABLIM3, ACTA1, ACTA2, ACTB, ACTC1, ACTG1, ACTG2, ACTL6A, ACTL6B, ACTL7A, ACTL7B, ACTL8, ACTL9, ACTN1, ACTN2, ACTN3, ACTN4, ACTR10, ACTR1A, ACTR1B, ACTR2, ACTR3, ACTR3B, ACTR5, ACTR6, ACTR8, ACTRT2, ACTRT3, AFAP1, AFAP1L1, AMOT, ANLN, ARPC1A, ARPC1B, ARPC2, ARPC3, ARPC4, ARPC5, ARPC5L, AVIL, BCAR1, CALD1, CAPG, CAPZA1, CAPZA2, CAPZA3, CAPZB, CARMIL1, CARMIL2, CD2AP, CFL1, CFL2, CNN1, CNN2, CNN3, COBL, COBLL1, CORO1A, CORO1B, CORO1C, CORO2A, CORO2B, CORO6, CORO7, COTL1, CTTN, CTTNBP2NL, CYFIP1, CYFIP2, DAAM1, DAAM2, DBN1, DBNL, DIAPH1, DIAPH2, DIAPH3, DSTN, EHD2, ENAH, ESPN, EVL, EZR, FBLIM1, FHOD1, FHOD3, FILIP1, FLNA, FLNB, FLNC, FMN2, FMNL1, FMNL2, FMNL3, FNBP1, FNBP1L, FSCN1, FSCN2, FSCN3, GSN, INF2, KLHL1, KLHL17, KLHL2, KLHL20, KLHL21, KLHL22, KLHL3, KLHL4, KLHL5, KPTN, LCP1, LDB3, LIMA1, LIMK1, LIMK2, LMOD1, LMOD2, LMOD3, LRRC45, LRRC49, LRRCC1, LRRFIP1, LSP1, MARCKS, MSN, MYH1, MYH10, MYH11, MYH13, MYH14, MYH2, MYH3, MYH4, MYH6, MYH7, MYH7B, MYH8, MYH9, MYL1, MYL11, MYL12A, MYL12B, MYL2, MYL3, MYL4, MYL5, MYL6, MYL6B, MYL7, MYL9, MYLIP, MYLK, MYLK2, MYLK3, MYLK4, MYO10, MYO15A, MYO15B, MYO16, MYO18A, MYO18B, MYO19, MYO1A, MYO1B, MYO1C, MYO1D, MYO1E, MYO1F, MYO1G, MYO1H, MYO3A, MYO3B, MYO5A, MYO5B, MYO5C, MYO6, MYO7A, MYO7B, MYO9A, MYO9B, MYOM1, MYOM2, MYOT, MYOZ1, MYOZ2, NEB, NEBL, NEXN, PALLD, PARVA, PARVB, PARVG, PDLIM1, PDLIM2, PDLIM3, PDLIM5, PDLIM7, PFN1, PFN2, PFN3, PFN4, PHACTR1, PHACTR2, PHACTR3, PHACTR4, PLEC, PLS1, PLS3, PXN, RCSD1, RDX, ROCK1, ROCK2, SCIN, SMTN, SPIRE1, SPIRE2, SSH1, SSH2, SSH3, SVIL, SYNPO, SYNPO2, SYNPO2L, TAGLN, TAGLN2, TCAP, TLN1, TLN2, TMOD1, TMOD2, TMOD3, TMOD4, TMSB10, TMSB15A, TMSB15B, TMSB4X, TMSB4Y, TNNC1, TNNC2, TNNI1, TNNI2, TNNI3, TNNT1, TNNT2, TNNT3, TNS1, TNS2, TNS3, TNS4, TPM1, TPM2, TPM3, TPM4, TTN, TWF1, TWF2, VASP, VCL, VIL1, VILL, WAS, WASF1, WASF2, WASF3, WASHC1, WASL, WDR1, WHAMM, WHRN, WIPF1, WIPF2, WIPF3, XIRP1, XIRP2, ZYX

Column: 41467_2018_5367_MOESM6_ESM.xlsx-Table_3-Unnamed_8; 41467_2018_5367_MOESM6_ESM.xlsx-Table_3-Unnamed_40
Caption: member, EVL, was most differentially expressed in ER+ tumors, compared to ER− tumors (Fig. **4**)  Supplementary Data 3
Genes (279): ABI1, ABI3, ABLIM1, ABLIM2, ABLIM3, ACTA1, ACTA2, ACTB, ACTC1, ACTG1, ACTG2, ACTL6A, ACTL6B, ACTL7A, ACTL7B, ACTL8, ACTL9, ACTN1, ACTN2, ACTN3, ACTN4, ACTR10, ACTR1A, ACTR1B, ACTR2, ACTR3, ACTR3B, ACTR5, ACTR6, ACTR8, ACTRT2, ACTRT3, AFAP1L1, AMOT, ANLN, ARPC1A, ARPC1B, ARPC2, ARPC3, ARPC4, ARPC5, ARPC5L, AVIL, BCAR1, CALD1, CAPG, CAPZA1, CAPZA2, CAPZA3, CAPZB, CARMIL1, CARMIL2, CD2AP, CFL1, CFL2, CNN1, CNN2, CNN3, COBL, COBLL1, CORO1A, CORO1B, CORO1C, CORO2A, CORO2B, CORO6, CORO7, COTL1, CTTN, CTTNBP2NL, CYFIP1, CYFIP2, DAAM1, DAAM2, DBN1, DBNL, DIAPH1, DIAPH2, DIAPH3, DSTN, EHD2, ENAH, ESPN, EVL, EZR, FBLIM1, FHOD1, FHOD3, FILIP1, FLNA, FLNB, FLNC, FMN1, FMN2, FMNL1, FMNL2, FMNL3, FNBP1, FNBP1L, FSCN1, FSCN2, FSCN3, GSN, INF2, KLHL1, KLHL17, KLHL2, KLHL20, KLHL21, KLHL22, KLHL3, KLHL4, KLHL5, KPTN, LCP1, LDB3, LIMA1, LIMK1, LIMK2, LMOD1, LMOD2, LMOD3, LRRC45, LRRC49, LRRCC1, LRRFIP1, LSP1, MARCKS, MSN, MYH1, MYH10, MYH11, MYH13, MYH14, MYH15, MYH2, MYH3, MYH4, MYH6, MYH7, MYH7B, MYH8, MYH9, MYL1, MYL11, MYL12A, MYL12B, MYL2, MYL3, MYL4, MYL5, MYL6, MYL6B, MYL7, MYL9, MYLIP, MYLK, MYLK2, MYLK3, MYO10, MYO15A, MYO15B, MYO16, MYO18A, MYO18B, MYO19, MYO1A, MYO1B, MYO1C, MYO1D, MYO1E, MYO1F, MYO1G, MYO1H, MYO3A, MYO3B, MYO5A, MYO5B, MYO5C, MYO6, MYO7A, MYO7B, MYO9A, MYO9B, MYOM1, MYOM2, MYOT, MYOZ1, MYOZ2, NEB, NEBL, NEXN, PALLD, PARVA, PARVB, PARVG, PDLIM1, PDLIM2, PDLIM3, PDLIM5, PDLIM7, PFN1, PFN2, PFN3, PFN4, PHACTR1, PHACTR2, PHACTR3, PHACTR4, PLEC, PLS1, PLS3, PXN, RCSD1, RDX, ROCK1, ROCK2, SCIN, SMTN, SPIRE1, SPIRE2, SSH1, SSH2, SSH3, SVIL, SYNPO, SYNPO2, SYNPO2L, TAGLN, TAGLN2, TCAP, TLN1, TLN2, TMOD1, TMOD2, TMOD3, TMOD4, TMSB10, TMSB15A, TMSB15B, TMSB4X, TMSB4Y, TNNC1, TNNC2, TNNI1, TNNI2, TNNI3, TNNT1, TNNT2, TNNT3, TNS1, TNS2, TNS3, TNS4, TPM1, TPM2, TPM3, TPM4, TTN, TWF1, TWF2, VASP, VCL, VIL1, VILL, WAS, WASF1, WASF2, WASF3, WASHC1, WASL, WDR1, WHAMM, WHRN, WIPF1, WIPF2, XIRP1, XIRP2, ZYX

Column: 41467_2018_5367_MOESM6_ESM.xlsx-Table_3-Unnamed_16
Caption: member, EVL, was most differentially expressed in ER+ tumors, compared to ER− tumors (Fig. **4**)  Supplementary Data 3
Genes (275): ABI1, ABI3, ABLIM1, ABLIM2, ABLIM3, ACTA1, ACTA2, ACTB, ACTC1, ACTG1, ACTG2, ACTL6A, ACTL6B, ACTL7A, ACTL7B, ACTL8, ACTL9, ACTN1, ACTN2, ACTN3, ACTN4, ACTR10, ACTR1A, ACTR1B, ACTR2, ACTR3, ACTR3B, ACTR5, ACTR6, ACTR8, ACTRT2, ACTRT3, AFAP1L1, AMOT, ANLN, ARPC1A, ARPC1B, ARPC2, ARPC3, ARPC4, ARPC5, ARPC5L, AVIL, BCAR1, CALD1, CAPG, CAPZA1, CAPZA2, CAPZA3, CAPZB, CARMIL1, CARMIL2, CD2AP, CFL1, CFL2, CNN1, CNN2, CNN3, COBL, COBLL1, CORO1A, CORO1B, CORO1C, CORO2A, CORO2B, CORO6, CORO7, COTL1, CTTN, CTTNBP2NL, CYFIP1, CYFIP2, DAAM1, DAAM2, DBN1, DBNL, DIAPH1, DIAPH2, DIAPH3, DSTN, EHD2, ENAH, ESPN, EVL, EZR, FBLIM1, FHOD1, FHOD3, FILIP1, FLNA, FLNB, FLNC, FMN1, FMN2, FMNL1, FMNL2, FMNL3, FNBP1, FNBP1L, FSCN1, FSCN2, FSCN3, GSN, INF2, KLHL1, KLHL17, KLHL2, KLHL20, KLHL21, KLHL22, KLHL3, KLHL4, KLHL5, KPTN, LCP1, LDB3, LIMA1, LIMK1, LIMK2, LMOD1, LMOD3, LRRC45, LRRC49, LRRCC1, LRRFIP1, LSP1, MARCKS, MSN, MYH1, MYH10, MYH11, MYH13, MYH14, MYH15, MYH2, MYH3, MYH4, MYH6, MYH7, MYH7B, MYH8, MYH9, MYL1, MYL11, MYL12A, MYL12B, MYL2, MYL3, MYL4, MYL5, MYL6, MYL6B, MYL7, MYL9, MYLIP, MYLK, MYLK2, MYLK3, MYO10, MYO15A, MYO15B, MYO16, MYO18A, MYO18B, MYO19, MYO1A, MYO1B, MYO1C, MYO1D, MYO1E, MYO1F, MYO1G, MYO3A, MYO3B, MYO5A, MYO5B, MYO5C, MYO6, MYO7A, MYO7B, MYO9A, MYO9B, MYOM1, MYOM2, MYOT, MYOZ1, MYOZ2, NEB, NEBL, NEXN, PALLD, PARVA, PARVB, PARVG, PDLIM1, PDLIM2, PDLIM3, PDLIM5, PDLIM7, PFN1, PFN2, PFN4, PHACTR1, PHACTR2, PHACTR3, PHACTR4, PLEC, PLS1, PLS3, PXN, RCSD1, RDX, ROCK1, ROCK2, SCIN, SMTN, SPIRE1, SPIRE2, SSH1, SSH2, SVIL, SYNPO, SYNPO2, SYNPO2L, TAGLN, TAGLN2, TCAP, TLN1, TLN2, TMOD1, TMOD2, TMOD3, TMOD4, TMSB10, TMSB15A, TMSB15B, TMSB4X, TMSB4Y, TNNC1, TNNC2, TNNI1, TNNI2, TNNI3, TNNT1, TNNT2, TNNT3, TNS1, TNS2, TNS3, TNS4, TPM1, TPM2, TPM3, TPM4, TTN, TWF1, TWF2, VASP, VCL, VIL1, VILL, WAS, WASF1, WASF2, WASF3, WASHC1, WASL, WDR1, WHAMM, WHRN, WIPF1, WIPF2, XIRP1, XIRP2, ZYX

Column: 41467_2018_5367_MOESM6_ESM.xlsx-Table_3-Unnamed_44
Caption: member, EVL, was most differentially expressed in ER+ tumors, compared to ER− tumors (Fig. **4**)  Supplementary Data 3
Genes (278): ABI1, ABI3, ABLIM1, ABLIM2, ABLIM3, ACTA1, ACTA2, ACTB, ACTC1, ACTG1, ACTG2, ACTL6A, ACTL6B, ACTL7A, ACTL7B, ACTL8, ACTL9, ACTN1, ACTN2, ACTN3, ACTN4, ACTR10, ACTR1A, ACTR1B, ACTR2, ACTR3, ACTR3B, ACTR5, ACTR6, ACTR8, ACTRT2, ACTRT3, AFAP1, AFAP1L1, AMOT, ANLN, ARPC1A, ARPC1B, ARPC2, ARPC3, ARPC4, ARPC5, ARPC5L, AVIL, BCAR1, CALD1, CAPG, CAPZA1, CAPZA2, CAPZA3, CAPZB, CARMIL1, CARMIL2, CD2AP, CFL1, CFL2, CNN1, CNN2, CNN3, COBL, COBLL1, CORO1A, CORO1B, CORO1C, CORO2A, CORO2B, CORO6, CORO7, COTL1, CTTN, CTTNBP2NL, CYFIP1, CYFIP2, DAAM1, DAAM2, DBN1, DBNL, DIAPH1, DIAPH2, DIAPH3, DSTN, EHD2, ENAH, ESPN, EVL, EZR, FBLIM1, FHOD1, FHOD3, FILIP1, FLNA, FLNB, FLNC, FMN2, FMNL1, FMNL2, FMNL3, FNBP1, FNBP1L, FSCN1, FSCN3, GSN, INF2, KLHL1, KLHL17, KLHL2, KLHL20, KLHL21, KLHL22, KLHL3, KLHL4, KLHL5, KPTN, LCP1, LDB3, LIMA1, LIMK1, LIMK2, LMOD1, LMOD2, LMOD3, LRRC45, LRRC49, LRRCC1, LRRFIP1, LSP1, MARCKS, MSN, MYH1, MYH10, MYH11, MYH13, MYH14, MYH15, MYH2, MYH3, MYH4, MYH6, MYH7, MYH7B, MYH8, MYH9, MYL1, MYL11, MYL12A, MYL12B, MYL2, MYL3, MYL4, MYL5, MYL6, MYL6B, MYL7, MYL9, MYLIP, MYLK, MYLK2, MYLK3, MYO10, MYO15A, MYO15B, MYO16, MYO18A, MYO18B, MYO19, MYO1A, MYO1B, MYO1C, MYO1D, MYO1E, MYO1F, MYO1G, MYO1H, MYO3A, MYO3B, MYO5A, MYO5B, MYO5C, MYO6, MYO7A, MYO7B, MYO9A, MYO9B, MYOM1, MYOM2, MYOT, MYOZ1, MYOZ2, NEB, NEBL, NEXN, PALLD, PARVA, PARVB, PARVG, PDLIM1, PDLIM2, PDLIM3, PDLIM5, PDLIM7, PFN1, PFN2, PFN3, PFN4, PHACTR1, PHACTR2, PHACTR3, PHACTR4, PLEC, PLS1, PLS3, PXN, RCSD1, RDX, ROCK1, ROCK2, SCIN, SMTN, SPIRE1, SPIRE2, SSH1, SSH2, SSH3, SVIL, SYNPO, SYNPO2, SYNPO2L, TAGLN, TAGLN2, TCAP, TLN1, TLN2, TMOD1, TMOD2, TMOD3, TMOD4, TMSB10, TMSB15A, TMSB15B, TMSB4X, TMSB4Y, TNNC1, TNNC2, TNNI1, TNNI2, TNNI3, TNNT1, TNNT2, TNNT3, TNS1, TNS2, TNS3, TNS4, TPM1, TPM2, TPM3, TPM4, TTN, TWF1, TWF2, VASP, VCL, VIL1, VILL, WAS, WASF1, WASF2, WASF3, WASHC1, WASL, WDR1, WHAMM, WHRN, WIPF1, WIPF2, XIRP1, XIRP2, ZYX

Column: 41467_2018_5367_MOESM6_ESM.xlsx-Table_3-Unnamed_48
Caption: member, EVL, was most differentially expressed in ER+ tumors, compared to ER− tumors (Fig. **4**)  Supplementary Data 3
Genes (281): ABI1, ABI3, ABLIM1, ABLIM2, ABLIM3, ACTA1, ACTA2, ACTB, ACTC1, ACTG1, ACTG2, ACTL6A, ACTL6B, ACTL7A, ACTL7B, ACTL8, ACTL9, ACTN1, ACTN2, ACTN3, ACTN4, ACTR10, ACTR1A, ACTR1B, ACTR2, ACTR3, ACTR3B, ACTR5, ACTR6, ACTR8, ACTRT2, ACTRT3, AFAP1, AFAP1L1, AMOT, ANLN, ARPC1A, ARPC1B, ARPC2, ARPC3, ARPC4, ARPC5, ARPC5L, AVIL, BCAR1, CALD1, CAPG, CAPZA1, CAPZA2, CAPZA3, CAPZB, CARMIL1, CARMIL2, CD2AP, CFL1, CFL2, CNN1, CNN2, CNN3, COBL, COBLL1, CORO1A, CORO1B, CORO1C, CORO2A, CORO2B, CORO6, CORO7, COTL1, CTTN, CTTNBP2NL, CYFIP1, CYFIP2, DAAM1, DAAM2, DBN1, DBNL, DIAPH1, DIAPH2, DIAPH3, DSTN, EHD2, ENAH, ESPN, EVL, EZR, FBLIM1, FHOD1, FHOD3, FILIP1, FLNA, FLNB, FLNC, FMN1, FMN2, FMNL1, FMNL2, FMNL3, FNBP1, FNBP1L, FSCN1, FSCN2, FSCN3, GSN, INF2, KLHL1, KLHL17, KLHL2, KLHL20, KLHL21, KLHL22, KLHL3, KLHL4, KLHL5, KPTN, LCP1, LDB3, LIMA1, LIMK1, LIMK2, LMOD1, LMOD2, LMOD3, LRRC45, LRRC49, LRRCC1, LRRFIP1, LSP1, MARCKS, MSN, MYH1, MYH10, MYH11, MYH13, MYH14, MYH15, MYH2, MYH3, MYH4, MYH6, MYH7, MYH7B, MYH8, MYH9, MYL1, MYL11, MYL12A, MYL12B, MYL2, MYL3, MYL4, MYL5, MYL6, MYL6B, MYL7, MYL9, MYLIP, MYLK, MYLK2, MYLK3, MYLK4, MYO10, MYO15A, MYO15B, MYO16, MYO18A, MYO18B, MYO19, MYO1A, MYO1B, MYO1C, MYO1D, MYO1E, MYO1F, MYO1G, MYO1H, MYO3A, MYO3B, MYO5A, MYO5B, MYO5C, MYO6, MYO7A, MYO7B, MYO9A, MYO9B, MYOM1, MYOM2, MYOT, MYOZ1, MYOZ2, NEB, NEBL, NEXN, PALLD, PARVA, PARVB, PARVG, PDLIM1, PDLIM2, PDLIM3, PDLIM5, PDLIM7, PFN1, PFN2, PFN4, PHACTR1, PHACTR2, PHACTR3, PHACTR4, PLEC, PLS1, PLS3, PXN, RCSD1, RDX, ROCK1, ROCK2, SCIN, SMTN, SPIRE1, SPIRE2, SSH1, SSH2, SSH3, SVIL, SYNPO, SYNPO2, SYNPO2L, TAGLN, TAGLN2, TCAP, TLN1, TLN2, TMOD1, TMOD2, TMOD3, TMOD4, TMSB10, TMSB15A, TMSB15B, TMSB4X, TMSB4Y, TNNC1, TNNC2, TNNI1, TNNI2, TNNI3, TNNT1, TNNT2, TNNT3, TNS1, TNS2, TNS3, TNS4, TPM1, TPM2, TPM3, TPM4, TTN, TWF1, TWF2, VASP, VCL, VIL1, VILL, WAS, WASF1, WASF2, WASF3, WASHC1, WASL, WDR1, WHAMM, WHRN, WIPF1, WIPF2, WIPF3, XIRP1, XIRP2, ZYX
